Paper: PMC12459315
Source: Rummagene, which extracts columns of genes from supplementary tables. Genes are given as human symbols even where the study used another organism, and not in the table's order.

Column: NAN-51-e70043-s002.xlsx-enriched_in_lipofuscin-Gene_names
Genes (1025): ABAT, ABCB6, ABHD10, ABHD12, ABHD6, ABI1, ABI2, ABR, ABRAXAS2, ACAA1, ACAA2, ACADM, ACADSB, ACADVL, ACAT2, ACO1, ACOT9, ACP1, ACP2, ACSL1, ACSL4, ACSL6, ACSS1, ACTR10, ACTR3B, ACYP2, ADAR, ADCK2, ADH5, ADRM1, ADSS2, AFG3L2, AGL, AGPAT1, AIDA, AIMP1, AK1, AK3, AKAP9, AKR1B1, ALDH3A2, ALDH4A1, AMER2, AMPD2, ANKH, ANKMY2, ANP32E, ANXA1, ANXA2, ANXA7, AP1B1, AP1G1, AP1M1, AP1M2, AP1S1, AP2S1, AP3B2, AP3D1, APBA2, APEH, APEX1, APOC3, APOD, APOO, APOOL, APP, APPL1, AQP1, AQP4, ARCN1, ARF6, ARFGEF3, ARG1, ARHGEF6, ARL1, ARL6IP5, ARPC5, ARSA, ARSB, ASAH1, ATAD3A, ATAT1, ATCAY, ATIC, ATP13A1, ATP13A2, ATP2C1, ATP5F1D, ATP6AP1, ATP6V1F, ATP8A2, ATP9A, AUH, AUP1, B3GAT3, BAG3, BAG6, BANF1, BBS9, BCAP31, BCKDHB, BDH2, BID, BLMH, BROX, BTF3L4, C12orf57, C2CD2L, C3, CACNB2, CADM2, CALB1, CALB2, CALML5, CALU, CAMK2G, CAMKK1, CANX, CAPN1, CAPNS1, CAPRIN1, CAPZB, CARS1, CASK, CASP14, CBR3, CBX3, CCAR2, CCDC47, CCDC6, CCDC83, CCT5, CD47, CD81, CDC42EP4, CDH2, CDIPT, CDK5, CDK5RAP3, CDS2, CELF2, CERS1, CFL2, CHCHD3, CHCHD6, CHGA, CHI3L1, CHID1, CHL1, CHMP4B, CHMP5, CHN1, CIRBP, CKAP4, CLASP2, CLDN11, CLINT1, CLSTN1, CLU, CLUH, CMAS, CMC1, CMPK1, CNKSR2, CNPY2, CNPY3, CNTNAP2, COA6, COMMD9, COMT, COPA, COPE, COPG1, COPS3, COPS5, COPS7B, COPZ1, CORO1C, CORO2B, CORO7, COX7A2, COXFA4, CPD, CPE, CPLX1, CPPED1, CRAT, CRK, CRNN, CROCC, CRYL1, CSDE1, CSNK2B, CTNND2, CTSF, CTSL, CTTN, CYB5R1, CYCS, CYFIP1, DAD1, DAP3, DBT, DCAKD, DCD, DCLK2, DCTN3, DCTN5, DDB1, DDOST, DDRGK1, DDX1, DDX17, DDX42, DDX5, DDX6, DENR, DGKE, DGKQ, DGKZ, DHRS7, DHX15, DHX30, DHX9, DIABLO, DKK3, DLG2, DLG3, DLG4, DMP1, DNAH1, DNAJA1, DNAJA2, DNAJB1, DNAJB11, DNAJC11, DNAJC13, DNAJC3, DNAJC5, DNASE2, DOCK10, DOCK5, DPM1, DPP7, DRG1, DST, DUSP3, DYNC1I2, DYNC1LI2, DYNLL1, ECPAS, EDF1, EEF1A2, EEF1B2, EEF1E1, EFTUD2, EIF2AK2, EIF2S1, EIF2S2, EIF3A, EIF3B, EIF3E, EIF3F, EIF3I, EIF4E, EIF4E2, EIF4G1, EIF4G2, EIF4G3, EIF4H, EIF5, EIF5B, EIF6, EIPR1, ELAPOR1, ELAVL1, ELAVL2, ELAVL3, ELAVL4, ELOB, ELOC, EMC1, EMC2, EMC4, EMC8, ENOPH1, ENSA, EPDR1, EPHX1, EPM2AIP1, EPRS1, EPS15L1, ERH, ERP29, ERP44, ETF1, ETFDH, EWSR1, EXOC4, EZR, FABP7, FAM120A, FAM162A, FAM169A, FAM174A, FAM234B, FARP1, FARSA, FAU, FBXL16, FDPS, FGA, FGB, FGG, FKBP15, FKBP1A, FKBP3, FKBP4, FLNA, FOXG1, FRRS1L, FTL, FUBP1, G3BP1, G3BP2, GAD1, GAD2, GAS2L1, GAS7, GATD1, GATM, GBA1, GCSH, GGH, GHITM, GLB1, GLG1, GLO1, GLOD4, GLRX, GLRX5, GNA13, GNAZ, GNB2, GNB5, GNG12, GNG2, GNG4, GNL1, GOLGB1, GORASP2, GPD1, GPHN, GPRIN1, GPS1, GPX4, GRB2, GRIA3, GRIN3A, GRN, GSK3B, GSR, GSS, GSTM3, GTF2I, GUCY1A2, GUCY1B1, GUK1, H1-0, H1-10, H1-2, HABP2, HAPLN1, HAPLN2, HBA1, HDGFL2, HDGFL3, HDLBP, HEBP1, HEBP2, HECTD4, HGS, HIBADH, HID1, HINT2, HMOX2, HNRNPA0, HNRNPA3, HNRNPD, HNRNPDL, HNRNPF, HNRNPH1, HNRNPH2, HNRNPH3, HNRNPL, HNRNPLL, HNRNPM, HNRNPR, HNRNPUL1, HNRNPUL2, HOMER1, HOOK3, HP, HP1BP3, HSD17B12, HSD17B4, HSDL2, HSPB1, HTATSF1, HYOU1, IARS1, IARS2, IDH1, IDH3G, ILF3, INPP1, INPP4A, INPP5J, IQSEC1, ISCA1, IST1, ITGAV, IVD, KARS1, KBTBD6, KCNAB2, KHDRBS1, KHDRBS3, KHSRP, KIF5C, KIFBP, KIT, KLC1, KPNA1, KPNA4, KPNA6, KPNB1, KRT6B, KRTAP3-3, KTN1, LAMP1, LAMP2, LAMTOR1, LANCL2, LAP3, LARP1, LARS1, LGALS3BP, LGALSL, LGI1, LMAN1, LMAN2, LMNA, LMNB2, LNPEP, LPCAT1, LPCAT4, LRPAP1, LRRC47, LSM12, LUC7L3, LY6H, M6PR, MACROH2A1, MANF, MAP1S, MAP2K2, MAP7, MAP7D1, MAP7D2, MAPK8IP3, MAPRE1, MAPRE2, MARCHF1, MBNL1, MBNL2, MCU, ME1, ME3, MECP2, METAP2, MFN2, MGST1, MIA3, MIF, MLC1, MLEC, MRAS, MROH1, MRPL1, MRPL12, MRPL37, MRPL49, MSN, MT-ND1, MT-ND3, MT-ND5, MTA1, MTA2, MTCH1, MTDH, MTURN, MYBBP1A, MYDGF, MYEF2, MYL6B, NACA, NACAD, NADK2, NAE1, NAGA, NAGK, NANS, NAP1L1, NARS1, NCEH1, NCKAP1, NCLN, NCOA5, NCSTN, NDRG1, NDUFA10, NDUFA12, NDUFA5, NDUFA8, NDUFB10, NDUFB11, NDUFB6, NDUFC2, NDUFS2, NDUFS5, NDUFS7, NDUFV2, NEBL, NECAB1, NECAP1, NEDD8, NELL2, NEMF, NF1, NFS1, NIPSNAP3A, NKIRAS1, NMT1, NONO, NOP56, NOP58, NOVA1, NOVA2, NPM1, NPNT, NPTX1, NQO2, NRGN, NRXN3, NSG2, NT5DC3, NTRK2, NUCB1, NUCLEOLIN, NUDC, NUDT21, NUP133, NUP210, NUP35, NUTF2, NXF1, NXNL1, OAT, OCIAD1, OCIAD2, OGA, OGDHL, OLA1, OPTN, OR5AR1, OS9, OSBPL2, OSBPL8, OSTC, P4HB, PA2G4, PABPC1, PABPC4, PABPN1, PACSIN1, PADI2, PAFAH1B2, PAIP1, PAK2, PAM, PANK2, PAPSS1, PARP1, PC, PCCA, PCMT1, PCNA, PCYOX1, PCYT2, PDCD5, PDCD6IP, PDE1A, PDE4DIP, PDHX, PDIA4, PDIA6, PDXK, PEPD, PFDN4, PFKL, PGAP1, PGD, PGRMC1, PHACTR1, PICALM, PIGK, PIGT, PIP, PIP4P2, PIP5K1C, PITHD1, PKP1, PLBD2, PLPP3, PMPCB, PON2, POR, PPA1, PPIH, PPM1A, PPM1B, PPM1F, PPM1G, PPP1CA, PPP1R21, PPP1R7, PPP1R9A, PPP2R5B, PPP2R5E, PPP3R1, PPP5C, PPT1, PRAF2, PRCP, PRDX4, PREB, PREPL, PRKACA, PRKAR1B, PRKAR2A, PRKAR2B, PRKCB, PRKDC, PRKRA, PRMT1, PRMT5, PRPF19, PRPF6, PRPF8, PRPSAP1, PRPSAP2, PRR36, PRXL2A, PSAP, PSAT1, PSD3, PSMA4, PSMA5, PSMB1, PSMB2, PSMB3, PSMC1, PSMC2, PSMC3, PSMC4, PSMC5, PSMC6, PSMD1, PSMD10, PSMD11, PSMD12, PSMD13, PSMD4, PSMD8, PSMD9, PSPC1, PTBP1, PTBP2, PTDSS1, PTGDS, PTGES2, PTGS1, PTPRN, PUF60, PURA, PWP2, PYGM, QKI, RAB10, RAB11FIP5, RAB14, RAB21, RAB23, RAB31, RAB3B, RAB3C, RAB4B, RAB6A, RAB6B, RAB8A, RABEP1, RAD23A, RAD23B, RALY, RANBP1, RANBP2, RANGAP1, RAP1GDS1, RAPGEF2, RARS1, RBFOX1, RBM14, RBM25, RBM39, RBM8A, RCN1, RCN2, RDX, REEP2, RGN, RHBDD2, RHOT1, RIOK3, RMDN3, RNMT, RNPS1, RO60, ROCK2, ROGDI, RPL10, RPL10A, RPL11, RPL13, RPL15, RPL17, RPL18A, RPL19, RPL21, RPL23, RPL23A, RPL24, RPL26, RPL27, RPL27A, RPL3, RPL31, RPL34, RPL35, RPL35A, RPL36, RPL38, RPL5, RPL8, RPL9, RPLP2, RPN1, RPN2, RPS12, RPS13, RPS14, RPS15, RPS15A, RPS17, RPS18, RPS2, RPS20, RPS21, RPS23, RPS24, RPS25, RPS27L, RPS3A, RPS4X, RPS5, RPS6, RPS7, RPS9, RPTOR, RRBP1, RRM2B, RTCB, RTN3, RTRAF, RUVBL2, S100A1, S100A13, S100B, SACM1L, SAE1, SAFB, SAMHD1, SAR1A, SARS2, SART1, SBDS, SBF1, SCARB2, SCFD1, SCG5, SCRN2, SDC4, SDCBP, SEC13, SEC22B, SEC23A, SEC24A, SEC24C, SEC31A, SEC61B, SEL1L, SELENOF, SEPTIN4, SEPTIN8, SERINC1, SERPINB6, SF3A1, SF3B1, SF3B2, SF3B3, SF3B4, SFPQ, SH3BGRL, SH3GL1, SHFL, SIDT2, SIRT3, SKIC3, SKP1, SLC25A4, SLC25A5, SLC25A6, SLC32A1, SLC41A3, SLC44A2, SLC5A10, SLC6A1, SLC7A11, SLC7A5, SLC8A1, SLC8A2, SLIRP, SMARCD3, SNAP29, SNCB, SND1, SNRNP200, SNRNP70, SNRPD1, SNRPD2, SNRPD3, SNRPF, SNU13, SNX1, SNX18, SNX2, SNX27, SNX5, SNX6, SON, SORL1, SORT1, SPARCL1, SPATS2L, SPEM3, SPHKAP, SPNS1, SPON1, SPRR3, SPTB, SQSTM1, SRGAP3, SRI, SRM, SRP14, SRP68, SRP72, SRP9, SRPK2, SRPRB, SRRM2, SRRT, SRSF1, SRSF11, SRSF2, SRSF3, SRSF6, SRSF7, SSB, SSBP1, SSR1, SSR4, SSRP1, STAM, STARD3NL, STAU1, STAU2, STIM1, STK39, STRN4, STUM, STX12, STX18, STX8, SUB1, SUGCT, SUGP2, SUGT1, SUPT16H, SURF4, SYN3, SYNCRIP, SYNPO, TARDBP, TARS3, TBC1D10B, TBC1D24, TBCB, TBL1XR1, TCF25, TECR, TERF2IP, TF, THNSL1, TIAL1, TIMM9, TLN2, TM9SF2, TM9SF3, TMBIM6, TMED10, TMED9, TMEM109, TMEM126A, TMEM14C, TMEM163, TMEM165, TMEM205, TMEM33, TMPO, TMT1A, TMTC3, TMX1, TNC, TNPO2, TOM1, TOMM40, TOMM70, TOP2B, TOP3A, TOR1AIP1, TP53BP1, TPD52, TPD52L1, TPM1, TPM4, TPP1, TPP2, TPR, TPT1, TRA2A, TRA2B, TRIM28, TRIM3, TRMT112, TSLIG3B, TXN, UBA2, UBA3, UBA5, UBAP2L, UBE2L3, UBE2M, UBE2O, UBE2V2, UBLCP1, UBQLN2, UCHL5, UGGT1, UPF1, UQCRH, URI1, USP10, USP11, USP7, VAMP4, VAPB, VAT1L, VGF, VPS26B, VPS28, VPS51, VPS52, VSNL1, VTI1B, WASF1, WDR37, WDR44, WDR47, WDR91, WIPF3, WNK1, XPNPEP1, XPO1, XPO7, XRCC5, XRCC6, YBX1, YIF1B, ZBTB14, ZC3H15, ZNF326, ZNF608, ZSCAN18, ZW10
